Paper: PMC3987082
Gene lists read by software from the paper's tables and supplementary files (Rummagene). Names were converted to human gene symbols, whatever the organism studied; row order is not kept.

Column: cam40003-0322-sd4.xls-S_Table2-SUPPLEMENTARY_TABLE_3
Caption: Genes comprising the Xenobiotic metabolism signaling and NRF2-mediated oxidative stress response canonical pathways identified in DEG list 3, and their fold change of expression in all three lists
Genes (20): ABCC3, ALDH3A1, ALDH3A2, CBR1, CES1, CYP2B6, EPHX1, FTL, GCLC, GPX2, GSTA1, GSTA4, IL1B, MAP2K6, MGST1, NQO1, PRDX1, SOD2, TXNRD1, UGT1A6

Column: cam40003-0322-sd5.xls-Sheet1-SUPPLEMENTARY_TABLE_4
Caption: Gene overlap found between lists of the top 100 DEG for the comparison between SNC and SC, established for this study and that of Spira et al
Genes (17): AKR1C2, ANXA3, CEACAM5, CEACAM6, CLDN10, FAM114A1, FXYD6, GALNT12, GALNT7, GMDS, HTATIP2, IQSEC1, ME1, NQO1, S100P, SLC7A11, TSPAN8

Column: cam40003-0322.nxml--Gene_Symbol
Caption: A 16-gene signature was found that distinguished SNC and NS with an accuracy of 0.9**5**  Gene signatures of cigarette smoking and cancer of the respiratory tractSNC-vs-NS1AKR1B10ALDH3A1DEFB1SLC7A11NQO1S100PCEACAM5AKR1C2AGR2KCNE3VSIG2CLDN10MUC5ACKCNJ1THSD7AMMP10SC-vs-NS1CEACAM6GALNT7RP11-756A22.3FXYD6PLAG1CCDC81SC-vs-SNC1SAA1///SAA2CXCL13SAA4SLC26A4C2///CFBPDZK1IP1UCHL1CYP4F3AKR1C1ADH7CES1GRP
Genes (28): ADH1A, ADH1C, ADH7, AKR1B10, AKR1C3, AKR1C4, ALDH3A1, CSGALNACT1, CYP1A1, CYP1B1, CYP2A6, CYP2B6, CYP2C18, CYP3A5, CYP4F11, DHRS9, GSTA1, GSTA4, GSTM1, GSTM2, GSTM3, GSTM5, GSTP1, GSTT1, MGST1, UGT1A6, UGT1A9, UGT2A1

Column: cam40003-0322.nxml--Gene_symbol
Genes (31): ADH7, AGR2, AKR1B10, AKR1C1, AKR1C2, ALDH3A1, CCDC81, CEACAM5, CEACAM6, CES1, CLDN10, CXCL13, CYP4F3, DEFB1, FXYD6, GALNT7, GRP, KCNE3, KCNJ1, MMP10, MUC5AC, NQO1, PDZK1IP1, PLAG1, S100P, SAA4, SLC26A4, SLC7A11, THSD7A, UCHL1, VSIG2
